Source: Rummagene, which extracts columns of genes from supplementary tables. Genes are given as human symbols even where the study used another organism, and not in the table's order.

Genes (65): COX16, SEMA6B, SLC9A4, CNNM4, ACSS2, IKZF4, CATSPERB, EPHB2, COQ9, ACVR1, MORN5, CLEC10A, ANKS1A, LCMT2, OPN4, FBXO8, SUN1, SCN11A, TSLP, RSPH3, ZNF212, CYP4F8, NME7, PLCG2, RAB6B, CLIC3, ATP1B2, IGSF9B, THBS3, INSL6, CTH, BPHL, N4BP2L2, GFI1B, IL27RA, ENTPD5, C4orf33, MYO7B, GSR, GNB1L, OTOP3, VIT, BRPF3, DDX25, ZFAND2A, SPECC1L, MYH7, PTBP3, MEIOC, NALCN, PSMB8, PLPBP, CABS1, DNAJC5B, ROR1, PTPN13, CDH4, IL17RC, TENT5A, CFDP1, IGSF5, ACKR5, TAOK3, TLX1, C2orf15
Column: 12931_2022_2039_MOESM1_ESM.xlsx-Sheet2-GENE; 12931_2022_2039_MOESM1_ESM.xlsx-Sheet2-GENE_1
Caption: Based on the mutation burden analysis, 66 genes have P value less than 0.0**1**  Additional file 1: Mutation burden analysis outputs of 66 genes that have P value less than 0.01 by comparing asthma cases vs. non-asthma controls

Genes (7): IKZF4, ACKR5, IGSF5, TSLP, RSPH3, PSMB8, SLC9A4
Column: 12931_2022_Article_2039.nxml--Gene_ID
Caption: Based on the mutation burden analysis, 66 genes have P value less than 0.0**1**  Mutation burden analysis of 6 genes identified in previous GWAS studiesSLC9A4TSLPPSMB8GPR182IGSF5IKZF4RSPH3

Paper: PMC9078008
